Paper: PMC2672879
Gene lists read by software from the paper's tables and supplementary files (Rummagene). Names were converted to human gene symbols, whatever the organism studied; row order is not kept.

Column: v2.xml-Table_1-Protein_Name
Genes (29): SLC8A2, SLC25A3, SLC29A4, SLC38A2, SLC39A7, SLC17A7, SLC12A5, CIC, SLC43A2, SLC29A3, SLC9A7, SLC24A2, APC2, SLC23A2, SLC24A3, SLC9A1, SLC27A1, SLC25A27, SLC8A1, SLC25A11, SLC6A17, SLC22A17, SLC1A2, NHERF1, SLC7A6, SLC2A12, SLC30A2, SLC22A7, SLC30A9

Column: v2.xml-Table_2-ProteinName
Genes (20): SLC6A6, SLC38A4, SLC14A1, SIT1, SLC15A2, SLC22A5, SLC2A1, SLC13A3, SLC38A5, NHERF2, SLC23A1, SLC16A2, SLC30A1, SLC2A5, SLC27A5, SLC23A2, SLC2A13, MBD1, SLC15A3, SLC7A11

Column: v2.xml-Table_3-Protein_Name
Genes (17): SLC5A3, SLC23A2, SLC29A4, MBD1, SIT1, SLC4A10, SLC24A5, SLC22A17, SLC2A12, SLC25A11, SLC27A1, SLC12A2, SLC16A2, SLC7A6, SLC7A4, SLC38A4, SLC25A3
